Paper: PMC9368800
Source: Rummagene, which extracts columns of genes from supplementary tables. Genes are given as human symbols even where the study used another organism, and not in the table's order.

Column: ijms-23-08648.nxml--NST_Name
Caption: that are not directly in line with the initial general concepts were summarized in **Table 2**  Molecular features, subcellular localization, specificity, discovery, and controversial observations concerning the NSTs described in this study. GA, Golgi apparatus; ER, endoplasmic reticulumSLC35A1SLC35A2SLC35A3SLC35C1SLC35B4
Genes (5): SLC35A1, SLC35C1, SLC35A2, SLC35B4, SLC35A3
